Gene lists read by software from the paper's tables and supplementary files (Rummagene). Names were converted to human gene symbols, whatever the organism studied; row order is not kept.

Genes (12): VEGFA, GAS6, CCND1, ITGA5, ACTB, ITGB1, CDK4, BCL2L2, MMP9, AXL, MCL1, BCL2
Column: JEV2-10-e12096-s001.docx-1-Gene_name
Caption: collected after surgical excision at the First Affiliated Hospital of Jinan University (Supplementary Table **1**)  Supporting information  Click here for additional data file

Paper: PMC8138700
